Source: Rummagene, which extracts columns of genes from supplementary tables. Genes are given as human symbols even where the study used another organism, and not in the table's order.

Genes (12): AIM2, AP2M1, DNM2, IL17RE, NET1, PDGFRB, RPF2, SMARCAD1, SSH1, TIMP3, USP16, WDR11
Column: cancers-13-01677.nxml--Protein_Name
Caption: of the proteins showed some associations to these BrCa genes and were ranked accordingly (**Table 2**)  Ranking of proteins of which the genes were included in the built classifying signatures according to their association to 10 genes known to be implicated in BrCa biology after analysis with UniReDTIMP3PDGFRBDNM2USP16NET1AIM2WDR11SMARCAD1SSH1AP2M1IL17RERPF2

Paper: PMC8037759
